Source: Rummagene, which extracts columns of genes from supplementary tables. Genes are given as human symbols even where the study used another organism, and not in the table's order.

Genes (13): MT-ND6 MT-ND4 MT-CO2 MT-CO3 MT-ND3 MT-ND1 MT-ND4L MT-CYB MT-ND5 MT-ATP8 MT-ND2 MT-CO1 MT-ATP6
Column: main.nxml--Unnamed_0
Caption: nuclear-encoded mitochondrial genes involved in mtDNA maintenance was downregulated in SARS-CoV-2 infected lung tissue (**Table 8**)  Downregulation of mitochondrial DNA maintenance genes identified in whole transcriptome data of SARS-CoV-2 infected patients lung tissue (from: Blanco-Melo et al., 2020)RECQL4METTL4POLBAPEX1PIF1SSBP1POLDIP2PPA2DNA2EXOGMTERF1LIG3POLG2UNGMGME1OGG1MTERF2POLRMTTFAMMUTYHPOLGENDOGPRIMPOLTOP1MTTFB2MRNASEH1TOP3AATAD3ATWNKATAD3B

Genes (30): RNASEH1 TOP3A METTL4 PRIMPOL OGG1 LIG3 PIF1 TOP1MT TWNK MGME1 EXOG DNA2 UNG POLB SSBP1 PPA2 MUTYH POLDIP2 ATAD3B MTERF2 ENDOG ATAD3A TFB2M TFAM POLG2 MTERF1 APEX1 RECQL4 POLG POLRMT
Column: main.nxml--Gene_symbol

Paper: PMC9854144
